Gene lists read by software from the paper's tables and supplementary files (Rummagene). Names were converted to human gene symbols, whatever the organism studied; row order is not kept.

Genes (12): ATF4, CREB1, DDIT3, EGR1, NFYA, NUPR1, PDX1, RELA, SMAD3, SMAD4, SP1, STAT3
Column: srep28736.nxml--Upstream_Regulator
Caption: transcription regulators that may play a role in mediating downstream molecular events after ONT (**Table 3**)  Upstream transcription regulators predicted to be altered after ONTCREB1ATF4STAT3RELADDIT3SMAD4SP1PDX1SMAD3EGR1NUPR1NFYA

Paper: PMC4926057
